Paper: PMC4720433
Gene lists read by software from the paper's tables and supplementary files (Rummagene). Names were converted to human gene symbols, whatever the organism studied; row order is not kept.

Column: pone.0146040.s002.xlsx-Sheet1-Gene_refgene
Caption: variants were detected in genes that are known to relate to CM or HHR (**S1 Table**)  Exome sequencing results.List of rare (MAF<0.1) recessive mutations present in both patients II-2 and II-7 (Fig 1) who presented the full range of symptoms observed in this family.(XLSX)  Click here for additional data file
Genes (21): NOTCH1, CDCP2, TAF9B, SELENON, POMGNT1, GPKOW, GDPD2, SLC34A3, NEURL1, SNAPC4, ARMCX5, CDKN2C, ATRNL1, XKR8, CYP2C19, CYP2C18, CCDC24, MAGEA8, NLGN3, CFAP47, TPRN
